Source: Rummagene, which extracts columns of genes from supplementary tables. Genes are given as human symbols even where the study used another organism, and not in the table's order.

Genes (7): BRAF, EGFR, KRAS, MET, PIK3CA, PTEN, TP53
Column: v1.xml-表2-Gene

Paper: PMC13688442
